Paper: PMC13286739
Source: Rummagene, which extracts columns of genes from supplementary tables. Genes are given as human symbols even where the study used another organism, and not in the table's order.

Column: TRC2-12-e70273-s005.xlsx-top_30_combined_genes-gene; TRC2-12-e70273-s005.xlsx-top_30_combined_genes-gene
Genes (18): BEND4, CHIT1, CLDN14, CYP4F22, EHF, F11, F2RL1, GCOM1, GDF5, GSG1L2, IMPG1, MGAM2, PTGDR, RBM46, SLC16A11, SPATS1, TSPEAR, WNT7B

Column: TRC2-12-e70273-s005.xlsx-top_50_ttest_genes-gene; TRC2-12-e70273-s005.xlsx-top_50_ttest_genes-gene
Genes (42): ADAMTS16, ADO, ARRDC2, ASB8, ATP8B1, CAPG, CMPK2, COL8A2, CYLD, DENND1B, DHRS7B, DNASE1L2, FAM107B, FBXL3, FBXL8, FLT1, GORASP2, GPNMB, GPR153, KAT2A, LEO1, MAN2C1, MFNG, MGAM, MN1, NHEJ1, NT5C, PCYOX1, POMZP3, PPP1R16A, PRR5L, PTGER4, PTPRG, SERPINE1, SLC35G5, SNIP1, SSBP4, SYCP3, TSLIG3A, U2AF1L4, WDR5B, ZNF626

Column: TRC2-12-e70273-s005.xlsx-top_300_limma_genes-gene; TRC2-12-e70273-s005.xlsx-top_300_limma_genes-gene
Genes (294): AAK1, ABR, ACAP2, ACTB, ACTR2, ADAM28, AKAP13, AKT3, ANKRD11, ANKRD17, ANKRD44, ANKS1A, AOAH, APBB1IP, ARB2A, ARGLU1, ARHGAP15, ARHGAP21, ARHGAP24, ARHGAP26, ARID1B, ARID4B, ARL15, ASH1L, ATG7, ATM, ATP2B1, ATP8B4, ATRX, ATXN1, BAZ2B, BIRC6, BLTP1, BMP2K, BNC2, BRWD1, C3, CAB39, CALM1, CAMK1D, CAMK2D, CAPZB, CCDC88A, CCNY, CD53, CD74, CDC42SE2, CDKAL1, CELF2, CEP170, CHD2, CHD7, CHD9, CHST11, CLASP1, CLASP2, CLTC, CMIP, COMMD10, COP1, CSF1R, CSNK1A1, CTNND1, CTSB, CYFIP1, CYRIB, DDX17, DDX5, DENND1A, DIAPH2, DIP2B, DISC1, DOCK10, DOCK11, DOCK2, DOCK4, DOCK8, DPYSL2, DST, DYRK1A, EEF1A1, EIF4G3, ELMO1, EPB41L2, EPS15, ERBIN, ERC1, ETV6, EXOC4, FAF1, FAM168A, FBXL17, FBXO11, FBXW7, FCHSD2, FER, FGD4, FHIT, FLI1, FMNL2, FOXN3, FOXP1, FRMD4A, FTH1, FYB1, GAB2, GAPDH, GLS, GNAQ, GNAS, GNB1, GSK3B, GTF2I, HELZ, HERC1, HNRNPA2B1, HNRNPA3, HNRNPC, HNRNPDL, HNRNPU, IFI16, IMMP2L, INPP5D, ITFG1, ITM2B, ITPR2, ITSN2, JAK2, JAZF1, JMJD1C, KANSL1, KCNQ3, KMT2C, KMT2E, LDLRAD4, LHFPL2, LPCAT2, LPP, LRCH1, LRMDA, LUC7L3, MACF1, MAML2, MAML3, MAP3K5, MAP4K4, MBD5, MBNL1, MBP, MED13L, MEF2A, MEF2C, MGAT4A, MKLN1, MT-ATP6, MT-CO1, MT-CO2, MT-CO3, MT-CYB, MT-ND1, MT-ND2, MT-ND3, MT-ND4, MT-ND5, MTHFD1L, MYCBP2, N4BP2L2, NAV3, NCOA1, NCOR1, NF1, NIPBL, NRIP1, NSMCE2, NUMB, OXR1, PAFAH1B1, PAG1, PALD1, PAN3, PCM1, PHIP, PIAS1, PICALM, PIK3R1, PIP4K2A, PKN2, PLXDC2, PNISR, PPP1R12A, PPP3CA, PPP3R1, PPP6R3, PREX1, PRKCB, PSAP, PTPRC, PTPRE, PTPRJ, PUM1, PUM2, QKI, RAB10, RAB1A, RABGAP1L, RAD51B, RAP1A, RAPGEF6, RASA1, RB1, RBM26, RBM39, RBM47, RBM6, RERE, RNASET2, RNF130, ROCK1, RPL41, RTN4, RUNX1, SBF2, SCAF11, SDCCAG8, SENP6, SEPTIN7, SETX, SFMBT2, SH3KBP1, SH3RF3, SHTN1, SKAP2, SLC1A3, SLC4A7, SLC8A1, SLC9A9, SLCO2B1, SMAP2, SMARCA2, SNCA, SNX13, SNX29, SON, SORL1, SP100, SPIDR, SPRED1, SRGAP2, SRGAP2B, SRGAP2C, SSH2, ST6GAL1, ST6GALNAC3, STAG1, STX7, SUSD6, SYK, TAB2, TAOK3, TBC1D22A, TBC1D5, TBL1XR1, TBXAS1, TCF12, TCF4, TENT2, TGFBR2, TMSB4X, TNRC6B, TRIO, TTC17, TTC3, TUBA1B, UBE2E2, UBE2K, USP15, USP34, UVRAG, VPS13B, VPS13C, VTI1A, WAC, WDFY3, WDR70, WNK1, WSB1, ZBTB20, ZEB2, ZFAND3, ZFHX3, ZNF148, ZNF609, ZNF638, ZSWIM6
